Source: Rummagene, which extracts columns of genes from supplementary tables. Genes are given as human symbols even where the study used another organism, and not in the table's order.

Genes (7): ALK, ATM, CDK4, EGFR, FGFR3, KRAS, TP53
Column: 10020_2020_Article_197.nxml--Gene
Caption: mutations which could have been administered as an alternative to the original therapies (Table **2**)  Treatable genetic variants and level of clinical utility2° tumorEGFRAmplificationTP53ATMCDK4R196X (2)R248W (2)ALKAmplification (5)FGFR3NegativeKRAS

Genes (30): ABL1, ACVR1B, ACVR2A, AJUBA, AKT1, AKT2, AKT3, ALK, ALOX12B, AMER1, APC, AR, ARAF, ARFRP1, ARHGAP35, ARHGEF12, ARID1A, ARID2, ARID5B, ASXL1, ATM, ATR, ATRX, AURKA, AURKB, AXIN1, AXIN2, AXL, B2M, B4GALT3
Column: 10020_2020_197_MOESM2_ESM.xls-Tumor_related_genes_n_457-457_gene_list
Caption: the capSMART assay that surveys somatic exonic variants in 457 tumor-related genes (Supplementary Table **2**)  Additional file 2

Genes (30): BAGE, BAP1, BARD1, BCL2, BCL2L1, BCL2L2, BCL6, BCOR, BCORL1, BLM, BMPR1A, BRAF, BRCA1, BRCA2, BRD4, BRIP1, BTG1, BTG2, BTK, BTLA, CALR, CARD11, CASP8, CBFB, CBL, CCND1, CCND2, CCND3, CCNE1, EMSY
Column: 10020_2020_197_MOESM2_ESM.xls-Tumor_related_genes_n_457-Unnamed_1
Caption: the capSMART assay that surveys somatic exonic variants in 457 tumor-related genes (Supplementary Table **2**)  Additional file 2

Genes (30): CD160, CD22, CD244, CD274, CD276, CD28, CD38, CD48, CD69, CD70, CD79A, CD79B, CD80, CD86, CDC73, CDH1, CDK12, CDK4, CDK6, CDK8, CDKN1A, CDKN1B, CDKN2A, CDKN2B, CDKN2C, CEBPA, CHEK1, CHEK2, CIC, CREBBP
Column: 10020_2020_197_MOESM2_ESM.xls-Tumor_related_genes_n_457-Unnamed_2
Caption: the capSMART assay that surveys somatic exonic variants in 457 tumor-related genes (Supplementary Table **2**)  Additional file 2

Genes (29): CRKL, CSF1R, CSF3R, CTAG2, CTCF, CTLA4, CTNNA1, CTNNB1, CUL3, CUL4A, CXCR4, CYP17A1, DAXX, DDR1, DDR2, DICER1, DIS3, DNMT3A, DOT1L, EED, EGFR, EGR3, EIF4A2, ELF3, EOMES, EP300, EPCAM, EPHA1, EPHA2
Column: 10020_2020_197_MOESM2_ESM.xls-Tumor_related_genes_n_457-Unnamed_3
Caption: the capSMART assay that surveys somatic exonic variants in 457 tumor-related genes (Supplementary Table **2**)  Additional file 2

Genes (30): EPHA3, EPHB1, EPHB4, EPHB6, EPPK1, ERBB2, ERBB3, ERBB4, ERCC2, ERCC3, ERCC4, ERCC5, ERG, ERRFI1, ESR1, ETV1, EZH2, FANCA, FANCC, FANCG, FANCL, FANCM, FAS, FBXW7, FGF10, FGF12, FGF14, FGF19, FGF23, TENT5C
Column: 10020_2020_197_MOESM2_ESM.xls-Tumor_related_genes_n_457-Unnamed_4
Caption: the capSMART assay that surveys somatic exonic variants in 457 tumor-related genes (Supplementary Table **2**)  Additional file 2

Genes (29): FGF3, FGF4, FGF6, FGFR1, FGFR2, FGFR3, FGFR4, FH, FLCN, FLT1, FLT3, FLT4, FOXA1, FOXA2, FOXL2, FOXO3, FOXP1, FRK, FUBP1, GABRA6, GAGE1, GALNT12, GATA1, GATA2, GATA3, GATA4, GATA6, GNA11, GNA13
Column: 10020_2020_197_MOESM2_ESM.xls-Tumor_related_genes_n_457-Unnamed_5
Caption: the capSMART assay that surveys somatic exonic variants in 457 tumor-related genes (Supplementary Table **2**)  Additional file 2

Genes (30): GNAQ, GNAS, GREM1, GRM3, GSK3B, H1-2, H2BC5, H3-3A, H3-5, HAVCR2, HDAC1, HDAC2, HDAC3, HDAC6, HGF, HNF1A, HRAS, HSD3B1, ICOS, ICOSLG, ID3, IDH1, IDH2, IGF1R, IGF2, IKBKE, IKZF1, IL7R, INPP4B, INSR
Column: 10020_2020_197_MOESM2_ESM.xls-Tumor_related_genes_n_457-Unnamed_6
Caption: the capSMART assay that surveys somatic exonic variants in 457 tumor-related genes (Supplementary Table **2**)  Additional file 2

Genes (30): IRF2, IRF4, IRS2, ITK, JAK1, JAK2, JAK3, JUN, KDM5A, KDM5C, KDM6A, KDR, KEAP1, KEL, KIT, KITLG, KLHL6, KMT2A, KMT2B, KMT2C, KMT2D, KRAS, LAG3, LCK, LEF1, LIFR, LIMK1, LRRK2, LTK, LYN
Column: 10020_2020_197_MOESM2_ESM.xls-Tumor_related_genes_n_457-Unnamed_7
Caption: the capSMART assay that surveys somatic exonic variants in 457 tumor-related genes (Supplementary Table **2**)  Additional file 2

Genes (30): MAF, MAGEA1, MAGEA12, MAGEA3, MAGEA4, MAGEC2, MAP2K1, MAP2K2, MAP2K4, MAP3K1, MAP3K13, MAPK1, MAPK11, MAPK8IP1, MCL1, MDM2, MDM4, MECOM, MED12, MEF2B, MEN1, MERTK, MET, MGMT, MITF, MKNK1, MLH1, MLH3, MPL, MRE11
Column: 10020_2020_197_MOESM2_ESM.xls-Tumor_related_genes_n_457-Unnamed_8
Caption: the capSMART assay that surveys somatic exonic variants in 457 tumor-related genes (Supplementary Table **2**)  Additional file 2

Genes (30): MSH2, MSH3, MSH6, MST1R, MTAP, MTOR, MUTYH, MYC, MYCL, MYCN, MYD88, NAV3, NBN, NCOA4, NCOR1, NEK11, NF1, NF2, NFE2L2, NFE2L3, NFKBIA, NKX2-1, NOTCH1, NOTCH2, NOTCH3, NOTCH4, NPM1, NRAS, NRG1, NSD1
Column: 10020_2020_197_MOESM2_ESM.xls-Tumor_related_genes_n_457-Unnamed_9
Caption: the capSMART assay that surveys somatic exonic variants in 457 tumor-related genes (Supplementary Table **2**)  Additional file 2

Genes (30): NT5C2, NT5E, NTRK1, NTRK2, NTRK3, P2RY8, PALB2, PARP1, PARP2, PARP3, PAX5, PBRM1, PCBP1, PCNA, PDCD1, PDCD1LG2, PDGFRA, PDGFRB, PDK1, PHF6, PHOX2B, PIGF, PIK3C2B, PIK3C2G, PIK3CA, PIK3CB, PIK3CD, PIK3CG, PIK3R1, PRKN
Column: 10020_2020_197_MOESM2_ESM.xls-Tumor_related_genes_n_457-Unnamed_10
Caption: the capSMART assay that surveys somatic exonic variants in 457 tumor-related genes (Supplementary Table **2**)  Additional file 2

Genes (30): PIK3R2, PIM1, PMS1, PMS2, POLD1, POLE, POLQ, PPARG, PPM1D, PPP2R1A, PPP2R2A, PRDM1, PRF1, PRKAR1A, PRKCI, PRX, PTCH1, PTEN, PTK6, PTPN11, PTPRD, PTPRK, PTPRO, PTPRT, QKI, RAC1, RAD21, RAD50, RAD51, RAD51B
Column: 10020_2020_197_MOESM2_ESM.xls-Tumor_related_genes_n_457-Unnamed_11
Caption: the capSMART assay that surveys somatic exonic variants in 457 tumor-related genes (Supplementary Table **2**)  Additional file 2

Genes (30): RAD51C, RAD51D, RAD52, RAD54L, RAF1, RARA, RB1, RBM10, RECQL, RECQL4, REL, RET, RICTOR, RNF43, ROS1, RPA1, RPA2, RPA3, RPL22, RPL5, RPTOR, RUNX1, SDHA, SDHB, SDHC, SDHD, SETBP1, SETD2, SF3B1, SGK1
Column: 10020_2020_197_MOESM2_ESM.xls-Tumor_related_genes_n_457-Unnamed_12
Caption: the capSMART assay that surveys somatic exonic variants in 457 tumor-related genes (Supplementary Table **2**)  Additional file 2

Genes (30): SH2D1A, SIK1, SIN3A, SLAMF7, SMAD2, SMAD4, SMARCA4, SMARCB1, SMC1A, SMC3, SMO, SNCAIP, SOCS1, SOX17, SOX2, SOX9, SPATA2, SPEN, SPOP, SRC, STAG2, STAT3, STK11, SUFU, SYK, TAF1, TAS2R38, TBL1XR1, TBX3, TEK
Column: 10020_2020_197_MOESM2_ESM.xls-Tumor_related_genes_n_457-Unnamed_13
Caption: the capSMART assay that surveys somatic exonic variants in 457 tumor-related genes (Supplementary Table **2**)  Additional file 2

Genes (30): TET1, TET2, TGFB1, TGFBR2, TIPARP, TLR4, TNF, TNFAIP3, TNFRSF14, TNFRSF18, TNFRSF4, TNFSF11, TNFSF14, TNFSF18, TNFSF4, TOP1, TP53, TSC1, TSC2, TSHR, TSHZ2, TSHZ3, TYRO3, U2AF1, USP9X, VEGFA, VEGFB, VEZF1, VHL, VTCN1
Column: 10020_2020_197_MOESM2_ESM.xls-Tumor_related_genes_n_457-Unnamed_14
Caption: the capSMART assay that surveys somatic exonic variants in 457 tumor-related genes (Supplementary Table **2**)  Additional file 2

Genes (7): NSD2, NSD3, WT1, XPO1, XRCC2, ZNF217, ZNF703
Column: 10020_2020_197_MOESM2_ESM.xls-Tumor_related_genes_n_457-Unnamed_15
Caption: the capSMART assay that surveys somatic exonic variants in 457 tumor-related genes (Supplementary Table **2**)  Additional file 2

Paper: PMC7499871
